Paper: PMC13585722
Source: Rummagene, which extracts columns of genes from supplementary tables. Genes are given as human symbols even where the study used another organism, and not in the table's order.

Column: v1.xml-TABLE_2-Farm
Genes (6): ATP5PF, F2, F3, F5, F7, F8
